Paper: PMC9934694
Source: Rummagene, which extracts columns of genes from supplementary tables. Genes are given as human symbols even where the study used another organism, and not in the table's order.

Column: media-2.xlsx-2_fold_showing_only_3_rep_data-GENE; media-2.xlsx-4_fold_showing_only_3_rep_data-GENE
Caption: >4, indicating >75 % target engagement, with statistical significance (adjusted p-value <0.05) (Figure 2, **Table S1**)
Genes (1119): AHCY, SPATS2L, NUP155, GLOD4, TSEN15, UGP2, RPLP0, ADPRS, TUBB4A, H3C1, CEP78, FSCN1, NHLRC2, AKR1B1, PCMT1, TBC1D13, WASF2, DDX50, MCTS1, PAIP2, MRPS5, ANXA1, TANGO6, HNRNPM, SURF4, DCTD, EIF3G, VAT1, GIGYF2, RUVBL1, TFG, H3C15, RPRD1A, ABL1, SUGT1, CPSF6, YRDC, SRI, DOK1, RPL22, LARP4, NOSIP, CLUH, ANXA11, NFATC2IP, PDIA4, ACADSB, PRKAR2A, ATP5F1C, LYPLA2, EEF2, GSDME, SAP30, FOXK1, ANP32E, CLIC1, REEP5, EIF3H, TACC3, GNB2, USP16, FEN1, RPL23, TXLNA, RBPJ, SLC4A1AP, RB1, CNN2, U2AF2, EIF3B, SNRPF, EIF2B3, CAPZA1, ERLIN1, CNP, RHOB, MPP1, CPSF3, SPTY2D1, TPT1, NOM1, ATP6V1C1, PUF60, RRP1B, RBMXL1, SUZ12, PSMC2, PSMA4, LOC102724159, PDIA6, GALE, ZFTRAF1, MSH6, PPP6C, ACOT8, ERO1A, PEG10, ACAT2, SNRPA1, TIGAR, ATP6V1G1, OTUB1, FXR1, NMT2, PFAS, LNPEP, GCDH, GID8, NUMA1, TGM2, ISCU, EHD4, MRPS6, NUP205, NUTF2, BPNT1, COTL1, PQBP1, TPX2, PAXX, CCT5, PHF10, TRAPPC5, NUP50, ILF3, MRPS11, APEX1, NAA15, OCIAD1, C8orf82, STK10, NCBP1, EEF1G, ITPA, PDIA3, MYO1C, MID1IP1, IL18, TOE1, CCT7, MCAT, ZC3HAV1, PCBP2, CAPG, GRB2, PFKP, TXNDC5, TWF2, GMPPB, ABCF2, UQCRC2, TOMM70, PLK1, COMMD4, MCM6, PPP2R2A, RTRAF, LPXN, COPS7A, HNRNPF, ELP1, DDT, SF1, THOC6, RPS3A, CBX1, CELF1, PTBP3, CBR1, POP1, CDK4, RPN1, PEF1, TAPBP, PISD, MRPS12, LDHA, ACTR3, TALDO1, RPS6KA4, SIRT6, FADD, USO1, XPO5, SKP1, PRKDC, RPS3, UBE3A, CPNE1, COPB1, RPA2, RAN, TPI1, IAH1, TARS1, BTF3, TJP2, RPL8, FLNA, WIPI2, APOBEC3B, RRS1, CAST, PSME3, EIF4H, POTEF, ATP2A2, IRF2BP1, RPL10A, RAB3GAP2, LIMCH1, SQSTM1, TEX264, ARL6IP6, TOP2A, PAFAH1B3, EPHA2, NHERF2, TUBG1, TAF15, SCAF11, XPO7, RHOG, EIF2S3, XRN2, FAM120A, RDH14, RAB38, RHOA, RAD52, KPNB1, MMP1, STOML2, ATXN10, CSTF3, PCNA, SAR1B, NTMT1, ADD1, KHDRBS1, RAB5C, DNPEP, CBX5, MAP4, EFL1, TOMM34, MGME1, HNMT, IRF2BPL, CBX3, SND1, PSMD14, TXN2, NUP35, SNRPD2, SFN, RPRD1B, PREB, DECR2, RPL5, HSPBP1, SAAL1, SH3BGRL3, PPME1, SAMM50, DBNL, TRMT112, CDC42, GSTO1, XIAP, ETFB, RPS16, DVL2, PYCR3, UBR7, STAT1, TMOD3, SLC25A3, HAT1, RPAIN, MAP2K3, HCCS, PPIL1, STARD7, RAB2B, C9orf78, SLK, TKT, FKBP4, MAP2K1, STIP1, RPS11, CISD2, ERH, MMS19, ECHS1, RAB35, PDCD2L, PGPEP1, PSMD4, CDC42BPB, NIFK, PSMA6, GNAI2, RTN4, CPPED1, LACTB, AJUBA, MTHFD2, FASN, HSD17B12, CKAP4, PEBP1, EEF1D, GCN1, PLEC, RAB14, COMT, TLN1, PCBP1, DDX21, GTF3C2, COXFA4, RPL34, HNRNPK, SLC25A5, APRT, PPP2R2B, SRP9, DCPS, ARF5, MTHFD1L, THOC1, ARID5B, MAPK9, VIM, SRSF10, SYBU, PGLS, TNS3, CTSC, RPL4, TRMT10C, MRPL10, DIAPH1, PSMC6, PSMC1, SHMT2, CRTAP, ATP5PO, ANXA7, CSTF2T, TOP1, SERBP1, MFF, ADSS2, GLRX3, SUCLG2, TUBB3, RNPEP, CCT3, CBX8, TUBB6, DYNC1LI1, CAPN2, SEC24C, UQCRC1, CORO1C, KNSTRN, CTTN, SMS, ESD, RBM42, RAVER1, IFI16, YWHAH, TSLIG3B, TPM4, PSMG1, GANAB, PPP1R14B, CLP1, MAT2A, NUP153, LPCAT1, THEM6, LAS1L, SYAP1, ARF1, PFKL, SPANXB1, EIF3M, PPM1G, AKAP8, GDI2, HACL2, WDR77, SRPK1, SARS2, IPO7, HNRNPDL, CD2AP, RELA, RAPH1, YWHAB, OGA, NSUN2, MCM3, EIF2B4, DRG2, NR2F2, DDA1, RPS4X, NAP1L1, SPTAN1, TIPRL, OSBPL10, SP100, TM9SF3, ECI2, LANCL2, TACO1, PRMT1, TMPO, ATF7, GET3, PBK, C2CD2L, SEC61B, SCLY, MARCKSL1, BZW1, LAP3, RRM1, MRPL58, ISG15, UBE2G2, C8orf33, STAMBPL1, NPM3, CDKAL1, NUP214, TK1, INF2, MSRB2, WAC, RPL37, CUL4B, PTGES3, ACSL5, WDR4, ACAA1, SLC30A7, ANAPC7, PXN, CRTC1, DYNLT1, ARF4, ACOX1, XRCC5, GLRX5, MINDY3, TUBB2A, AKAP8L, ACSL3, SRP68, GRSF1, SRSF9, FXR2, RFC2, ADK, WDR55, DLGAP5, NUFIP2, CEBPB, HSPH1, PRKRA, WDR1, CAD, DDX24, ATIC, PDHA1, CIAO2B, MAVS, AFG2A, NEDD1, RPL10, PTGES, TUFM, FAM168B, FN3KRP, SNRNP40, RBM14, PTGR1, ZNRD2, DCXR, AURKA, RPL12, NLE1, EIF3E, HSPA8, RPL30, FNBP1, MAP2K4, RAB27B, PGM2L1, ATP6V1A, FARSA, WAPL, SMPD4, OSBPL3, TRIM25, HEXIM1, USP10, IARS1, DCAF13, GSK3B, LMF2, AIMP2, MYOF, VPS28, UBXN8, TANC2, UBR4, UCHL3, PHF5A, LACTB2, SAR1A, MRPL37, ACADVL, RNH1, TBC1D24, SLC25A24, HK2, DUT, BDH1, UBA2, DDX5, GMPPA, EIF4A2, ALG5, ERRFI1, PDLIM5, SEC13, MVB12A, NME1, BCAS2, GTF2B, LDHB, COPG1, SART3, SNX6, NDUFA5, CAPZB, KPNA6, TBCE, PSMD12, HSP90AB1, MAPKAPK3, GALK1, SNRPE, RPS2, GTF2A2, HSP90AA1, EHD1, MDH2, NUP62, MEPCE, DCTN1, GAMT, SRPRB, MSN, RPS27A, SEC22A, PARK7, EXOSC4, KRI1, TAGLN2, HSPA9, TMCO6, CPOX, EXOSC3, ARFGAP1, SPR, EFHD2, GRWD1, ELOB, PFN1, MYL6, CCAR2, MKI67, ESYT2, CASP4, SP1, GATD1, RPL32, COLGALT1, NUP85, KPNA1, TBL2, EPS8L2, EMC6, ALDOA, HINT1, CCT4, ARPC4, TSR2, EXOSC1, PAWR, UBE2S, TXN, ATOX1, MACROH2A1, SMURF2, XPO1, FNDC3B, MBOAT7, TUBA4A, RANBP1, CALR, TSLIG2, CAP1, SLBP, TBCB, ARF6, YWHAG, OGT, CFL2, SYMPK, HNRNPUL2, CMTM7, TTC1, RPS6, RARS1, AIP, PGP, EZR, RANBP3, VARS1, RPS5, RPS12, PTPN13, WARS1, PPAT, PLP2, PGM2, VASP, AHNAK, IMMT, AAK1, NHP2, RAD1, PTPN11, MIF, TUBAL3, RPL7L1, COG3, TSN, INCENP, PSMD2, TBC1D23, PRKCI, ADSL, SUN1, PAPSS1, TARDBP, PSAT1, CLTC, HGH1, BAG2, PLAA, PSMD9, ZNF512, HNRNPA3, PSMG2, OLA1, VRK1, HNRNPU, SMAP2, RPL17, EXOSC7, CDK2, EPN1, ADAR, RAB5A, CDCA5, PSMA5, SF3B5, ERP44, C17orf75, COPE, EIF5A2, PEPD, PPP1R18, TTC4, DYNLL1, NIT2, FKBP8, VBP1, PSMA7, GRHPR, PHGDH, BOP1, PSMB2, RAB32, CAPNS1, USP14, CCNH, PNPO, IPO5, CPNE3, TTLL12, ALDH9A1, EEF1A1, MOCOS, GOSR2, BCAT2, LRRC59, NDC1, LARP1, ANXA6, HNRNPUL1, ANLN, ZW10, SORD, PPIA, AK2, PDCD6IP, HPRT1, MAP1B, PSMD11, PPP1CB, JUN, ELOC, VCP, GMPR2, PRDX5, GSPT2, ZFAND2B, ZC3H14, MAP1S, ARMC6, DLGAP4, SLC27A4, RIMOC1, HSDL2, PEX11B, NUDC, TUBB2B, STAT3, RPS20, OSTC, DYNC1H1, TBCC, GNE, DSTN, DARS1, CLIC4, DNAJA1, ETHE1, PRDX3, PPA1, CDC23, MAPRE1, PSMB5, DAZAP1, METAP2, RCC2, DNM1L, CDC123, IRGQ, LYRM7, EIF3I, RPS14, PDP1, KCTD12, TCP1, NUDT16L1, CARS1, SEC63, UTP14A, SMNDC1, TRMT61A, PGK1, CYRIB, RPL7, PREP, OSGEP, BCCIP, PPAN, HMOX2, NUBP1, YES1, BAK1, YWHAE, CSRP1, NUDCD1, SGTA, NAT10, HSP90B1, NONO, YWHAQ, PRPF40A, RPL14, NOC2L, PAPSS2, CIAO1, CPT1A, RPS17, PRRC2C, BUB3, NTPCR, PDCD11, CTNND1, HK1, GNB1, DCTN3, EIF3D, CCT2, NUSAP1, QTRT2, ARL3, COMMD6, SERPINB2, FLNB, NDRG3, TRMT1, DBN1, SNU13, FARSB, CSE1L, RPP30, GLRX, RAB7A, CMAS, PDLIM1, S100A11, CHLSN, NT5DC1, CSRP2, PRKAR1A, LARS1, ARAP1, CCT6A, RAB18, HUWE1, ACBD3, NAA10, RPL24, CACUL1, STRIP1, SF3A3, KPNA2, RBM8A, IFIT1, DDX54, NSF, RBM25, TP53, UBE2L3, AMPD2, MCMBP, APOBEC3C, ATP5F1A, POLR2B, RNF114, IFIT3, SCP2, RPLP1, EIF6, CHERP, AUP1, PNP, ANKRD13A, BMP2K, ATP5PD, PGAM1, PRPF6, KIN, NUP98, CNOT12, LIMA1, PRPS1, HADHB, OPA1, PTPN1, RBBP7, PARP4, UGDH, ABT1, PLS3, DIS3, OGFR, TACC2, CGGBP1, ACLY, GSDMD, EXOSC6, UTP3, LSM14B, HNRNPH1, UBASH3B, NSMCE3, MDH1, RAB21, PPP2R1A, SUPT6H, MTCH2, AGPS, ARFRP1, HCFC1, SIRT5, MRPS18C, NDRG1, ATAD1, RPL9, UBE2I, STRAP, ATG4B, VPS13C, ACTN4, ATAD3B, ACOT9, UBE2M, IQGAP1, PURA, PGD, ANXA3, PRMT5, NASP, ALDH7A1, NOP58, KIF4A, DDX39A, CHMP5, CNN3, PRPSAP1, SMTN, HNRNPL, DCK, RPL27A, SAMHD1, DLG1, C11orf68, RHOC, DCTN4, PGM3, PSMC5, NUBP2, CCT8, DDX17, FLNC, RPP25, YWHAZ, ACOT7, AURKB, PHAX, DPYSL2, TSR1, TAP2, VPS4A, PSMF1, GART, DYNLL2, UTP18, TXNDC17, CFL1, ANXA2, PSMA2, TRAPPC4, GMPS, COPA, NUP93, EIF5A, MAP2K2, NOP56, EHBP1L1, EIF3K, DTYMK, LARP4B, MBD3, ECHDC1, VDAC2, MPV17L2, CCDC50, CHRAC1, TNPO1, EWSR1, HSPD1, PPP6R1, VDAC3, HSPA4, VDAC1, NUP58, NUDCD2, PNPLA6, RABEPK, MPST, RPS23, HDLBP, TOMM40, EIF4G1, UPP1, RAF1, TXNRD1, NEDD4, EEF1B2, IFIT5, UBA6, LPP, GAPDH, RAB29, COPS2, EIF4A1, VAPA, HSD17B10, SOAT1, HADHA, PSMC4, PIN1, AKT2, FAM8A1, RACK1, VPS26C, PAICS, ACAA2, PALM2AKAP2, RAC2, PSMD3, ACAT1, RPL18, ZNF428, MMAB, WRNIP1, WDR45B, OAS2, PPP5C, P4HB, CAP2, ACTN1, RBM15B, MAGED2, EGLN1, SMARCB1, UNC45A, GNB1L, POLR1H, PRPSAP2, PRRC2A, PSME4, PITPNB, IPO4, TEAD1, DHX9, WDR5, PRPF19, DUSP3, BANP, BKGD, COPS6, NME3, MRPS27, LMNA, CTBP2, RPSA, GPX1, TUBA1C, RPS21, PSME2, GSTM3, RPS8, PYGB, POLR1G, RHOF, PSMD1, EPRS1, ATXN7L3B, NDUFAB1, UBA1, STK24, FBL, SNX1, EIF3J, FADS3, CYC1, DNM2, LGALS1, PLOD1, GEMIN2, STAMBP, RRBP1, PKM, NFKB2, BAG3, UROD, RXRB, POLR2G, DDI2, WDHD1, TES, EIF2B5, SPANXA1, CSTF2, RPL11, CRTC2, KPNA3, SEC16A, SRPK2, PES1, MGST3, FNBP1L, SH3GL1, UBAP2, IMPDH2, NACC1, TMX4, LRWD1, PTBP1, PRDX4

Column: media-3.xlsx-2_ratio-GENE; media-3.xlsx-4_ratio-GENE
Caption: >2 comparing cells treated with vehicle versus 50 μM of gymnastatin G (Figure S1, **Table S2**)
Genes (1225): VDAC2, LGALS1, NOB1, ESYT1, ANAPC7, OSGEP, RPL7L1, SOAT1, BKGD, TBC1D5, PMVK, PEPD, THOC6, MBD3, C5orf24, ERAL1, EXOC2, ARL6IP6, RIOX1, EIF4H, KHDRBS1, NAP1L1, CRLF3, RAB27A, ISG15, PGM2, CAPZA2, MYD88, HABP4, TCP1, CBX5, PTGES3, PRDX3, STIP1, AFG2A, MMAB, CAMK4, ATP5F1A, CLIC1, PNPLA2, TPM4, PSMD1, C9orf78, DNM2, CCNA2, ECM1, RPL24, PFKP, GNE, RPL12, COPB1, HSPA9, VAPA, RRP9, CCT3, MAPK1, PSME2, MTCH2, KPNA2, SRPRA, SLC4A1AP, TEX264, GALE, RAF1, PYCR1, NANS, WDR11, EIF2B5, GAPDH, SHMT1, KIF2A, OAS2, SH3BP5, NIBAN1, OTUD4, U2AF2, CTSB, EGFR, MRPS31, WIPI2, RRS1, GCN1, CLPX, CASP2, ACAA1, CDKN2AIP, VDAC3, MAP1B, PGPEP1, ACSF2, SEC24A, GFPT2, HMGCS1, TYMS, FOXK1, ACSS1, CIAO2B, HNRNPA3, JUN, TK1, PALS1, SNRNP25, PQBP1, PRKAA1, NOSIP, AHNAK, CEBPB, RPL8, RPL3, PLAUR, CSK, ATOX1, MTM1, LUZP1, SRSF10, GIGYF2, TSLIG2, TUBB2A, RACK1, AFF2, TXN, RCAN3, SH3GL1, ASH2L, PSMD2, CDC6, UBE2R2, NELFB, HACL2, PES1, BCL10, HNRNPL, TGM2, CNN2, AHCY, GEMIN6, CD2AP, CDKN3, SNTB2, RAB18, HSDL1, HSP90AB1, ABCD3, RASSF1, UCHL3, VPS18, PKM, LRRC40, OSBPL3, SLC15A4, UBA1, TRAPPC1, ELP4, ITPA, COTL1, CEP55, HCCS, GHDC, SH3BGRL3, NCBP1, UGDH, HNMT, PLEC, SMYD3, SMG9, CFAP36, EIF3D, MSH2, SARM1, RAB5A, SAMM50, IDE, RBPJ, TRMT112, HJURP, TEPSIN, BNIP2, FPGS, EXOSC4, UBA3, PGM2L1, NR2F2, MDH2, ACTN1, RPN1, TRAF2, CASP4, NASP, PSME4, TRMT2A, APOBEC3C, SP1, RABEPK, BRAT1, RPS21, ALG13, EIF5A2, TTC4, ATP6V1A, SPATA20, ANLN, MLH1, MIF, STK24, DDT, EIF1AD, SVIL, RARS1, TUBB6, CSRP1, GPRC5A, DAP3, ANKMY2, ERP44, SAR1A, LAS1L, CHFR, ARHGEF2, DDX17, SASH1, TXLNG, CDA, OCIAD1, CTBP2, SFN, HK2, HSPD1, NUTF2, RIN1, FHL2, ACTN4, MACROD1, PCNA, APEH, NMT2, RAN, PGM3, PCBP1, BID, GLUD1, CDK2, PFKM, MKI67, MAP2K4, SQSTM1, CHAC2, PDIA4, ANXA3, OLA1, GLUL, LAP3, RPS3A, AHNAK2, EIF1, UPP1, ZNF185, PNP, GLRX, RFC3, PRKRA, NTPCR, MYO1B, TOM1, NDUFAB1, ATG4B, DBN1, RAC2, EIF3E, PPP4R1, ITGA3, PTGES, BZW1, TARS1, ID1, ZNF20, YWHAE, EDC3, STAT1, INF2, CPNE1, CFL1, MTMR1, MCM7, ETS1, MAP2K2, PSME1, CLNS1A, EIF3B, IL18, CAST, DUT, PLIN3, MAVS, NUDCD2, REXO4, PCLAF, ANAPC16, ARHGDIA, TBC1D24, MMADHC, ITGA6, RPS3, PRPF31, NEK7, ECHS1, PRPS1, KPNA3, XPO1, TRMT61A, RPS6, MLPH, MAP2K7, PDCD11, PPP2R1A, PGAM1, NGLY1, RNPEP, SOX9, SNRPD2, APBB1IP, NR3C1, ATP2A2, CHLSN, RBBP7, OGT, CCT5, WDR4, ABT1, ZC3H14, SARDH, NDC80, NUBP2, EEF2, OSTC, MEAK7, CDK5, FASN, CDC42, IFIT5, RAB14, RUFY1, UBA5, PDSS2, RPL4, CDKAL1, ERCC3, SEMA4B, PRKCD, LIMCH1, CMPK1, HNRNPF, BDH1, EIF2B3, NOC3L, POLR2B, ARFGAP3, GSS, HDAC6, TUBA4A, KPNA1, MAPRE3, GPSM3, RAPGEF6, NUDT12, NUP35, PDCL, CUL4B, RNASEH2B, HSD17B12, MEPCE, ANAPC15, CD2BP2, NHEJ1, PAFAH1B2, CDC37, ITM2B, G6PC3, NCAPH, RPS5, ARMCX2, CBR3, MDH1, DDX20, CORO1B, PDLIM5, ARF5, PDIA6, IPO4, PDCD6IP, CAPN1, NEDD4, ARHGAP29, TOMM34, WAC, XPNPEP1, DDX24, G6PD, S100A3, COMMD5, ACTR3, CCT6A, NEDD1, PSMC6, PDHA1, C3orf38, ERO1A, TRMT10C, STAU1, HSP90AA1, ITPRID2, CPSF6, AP3M1, PGP, WDR45B, NOP56, FCHSD1, GLRX3, RFTN1, RPSA, SERGEF, PYCR3, RPP25, RPS14, SLK, TPI1, EXOSC3, NT5DC1, EEF1D, INCENP, FNBP1, RAB42, MACF1, RPL23, ARPC4, STAMBP, MSTO1, HSDL2, RPS11, IFIT3, DPYSL2, MAPK9, MAZ, TUBAL3, ANXA7, TNS3, NUP93, PRDX4, TP53, NSMCE3, UBE4A, RNF114, BAG5, DCK, PPM1G, MYL6, IRS1, CHRAC1, CHERP, ZWINT, PIN1, FERMT2, RPL11, CPT1A, YRDC, ALDH9A1, XAGE1A, COG1, LANCL2, RPAIN, ACAT1, LMNA, WRNIP1, PEX3, SEC16A, MAP7D3, NAMPT, NFATC2IP, C14orf119, PALM2AKAP2, TYSND1, SUGT1, SEC24C, TUBB3, OARD1, EIF2B4, GLTP, RPLP1, RPUSD2, MPV17L2, VCF1, MSN, RPS6KA4, NHP2, TPX2, PFKFB2, GAPDHS, SLC25A3, SNRPA1, TAP2, OCIAD2, IDH3G, GOLPH3, NUP155, APPL1, MND1, DDA1, RNH1, PLS3, LYSMD3, PPAT, PARP4, TCF25, LPIN1, TEAD1, IPO5, DSTN, GMPPA, SRM, MCMBP, DNAH1, TARDBP, CCT8, PSMA2, SAMHD1, SIPA1L3, HAT1, PREB, ZW10, IAH1, MSRB2, PSMB5, TELO2, UTP14A, IQGAP3, AJUBA, PPP2R2A, PSMA7, HGH1, NANP, GCLC, PSMA5, ATXN7L3B, TXN2, DYNC1H1, ISOC2, HDHD5, EIF3I, ANXA1, ESYT2, ANKRD17, GART, BRCC3, RFC4, CNOT1, CNN3, PRDX5, NEDD4L, COPS6, CFLAR, ELOB, RTN4, RPL27A, ACP6, ANXA4, EZR, OTULIN, EPRS1, NHLRC2, ACOT9, TACC2, PSMA4, ANGPT2, PSMD14, HNRNPK, TSLIG3B, CITED2, EIF4A1, MAP1S, SF1, ATG9A, DIS3, CNOT9, OASL, ACAA2, FADD, CIAPIN1, CAP1, PHLDA1, FRMD6, NOL6, PAXX, POTEF, EIF3H, DYNC1LI1, DLG3, ZNF395, ABCF2, GNL3, PYGB, BTF3, PTGR1, TUBA8, AMPD2, LYRM7, TBC1D23, CAPNS1, OGFR, WDR77, TAPBP, SPOP, REEP5, MGRN1, TSN, RHOC, S100A4, MCM6, MYBBP1A, RCC2, HNRNPUL2, STT3B, RAP1GDS1, GNB1, PPP6C, ESD, ERRFI1, H3C1, ZC3HAV1, CAPZB, PLAA, LRP10, ACSL3, APEX1, AGO2, FDFT1, UBE2M, GPX4, PPP1R3D, MAP2K1, RRAGC, GNB1L, ETFB, DEPDC1, ANXA2, POLR1G, ILF3, DFFA, SERBP1, C8orf33, CBX3, PPP6R1, TIGAR, FBL, SMS, COL6A6, ADH5, FAH, SPR, WASF2, SRXN1, RPL10, PPIA, ENO1, BRIP1, TARBP2, CPNE3, GSK3B, RABGGTB, CTTN, GATD1, CNP, NPM3, SMTN, BLMH, CBX8, TBCC, ATXN10, CHMP5, DRG1, RRP12, RHOF, MAP4, DCTN2, MIF4GD, BAK1, PSMG4, NUDC, LIN7C, IFIT1, IFIT2, RANBP1, NUDCD1, ADD1, APRT, MID1, PSMD3, ABCA2, COMT, UQCRC1, CASP8, PLCL2, FNBP1L, DRG2, TXNDC17, EHD4, PTPN11, AUP1, DDI2, POU2F2, GRSF1, EEF1G, ECI2, PSMC4, RTRAF, PC, TRUB1, FN3K, NEK9, UBA6, EXOSC1, NDUFA5, RPP30, PRPF40A, ANKRD54, NCAPG, ZNF839, KCMF1, TMOD3, EARS2, GMPS, SPAG9, PAPSS2, PPME1, EID2, RNF2, PLAAT3, CORO1C, SNRPF, SLC25A5, MTHFD1, COXFA4, DDX50, PSMG1, DCTN1, TIMP3, CAP2, STK32C, ZNF346, XRCC5, TUBB4A, PRPS2, PSMC1, IRF2BP1, TRIP12, SARS2, GCAT, GLRX5, PEF1, RPL14, UNC45A, MLKL, CYRIB, LSM6, TUFM, CCT2, NFKB1, PANK4, SUPT16H, CIAO1, VARS1, CNOT2, NIBAN2, OTUD3, BUB3, TTLL12, VPS28, PPA1, NIT1, ERI3, RIMOC1, SF3A3, VRK1, RGCC, STRAP, GPHN, STK26, MAPKAPK2, CPSF3, TRAPPC5, NRBF2, RPL17, AIMP2, DENND1A, LIMD1, PSMA1, FLII, RPS2, SNRNP40, MAP7D1, WARS1, PHGDH, TES, HAUS6, PAFAH1B3, PHLDA2, WAPL, PAICS, SART3, KIF2C, NACC1, SRP68, RPL7, DNAAF2, DNAJA2, UBE2G2, EFL1, PRMT5, DDX39A, MITF, TTK, RAB35, CCT7, ARAF, VASP, STAT3, LPCAT1, NHERF2, SEC23IP, YWHAQ, HEXIM1, LARP4, RIOK3, RPS6KB2, YWHAG, TBCD, HDLBP, SHMT2, EEF1A1, RPL30, ECHDC1, RAD21, KRT80, PRRC2C, MGLL, HUS1, NDRG1, CISD2, XIAP, HCFC1, RFC2, ACTR1A, RIOK2, TUBB1, GFUS, TRIM25, TRPT1, FBXO30, CARS1, RPA2, NCK1, NCKIPSD, RBM15, MED8, MECR, RTN3, CLIC4, GTF2A2, HSPA4, MVB12A, SHROOM1, RNASEH2C, MAD2L1BP, GAMT, UBE2L6, HMOX2, VIM, SNU13, KHSRP, GTF3C2, LPXN, EIF2AK2, GAN, RPS4X, TOMM40, ATF7, AURKA, TIPRL, ADSL, ACOT7, LCP1, AXL, UNC13D, PFKL, TAGLN2, RNF113A, PDSS1, ZFTRAF1, PRDX1, POGLUT1, USO1, NTMT1, EFHD2, GIT1, ARL3, PCBP2, SGTA, RPRD1A, GALK1, ARFGAP1, CCND1, RAB28, PARK7, EIF5B, RAB5C, HDHD3, GNL3L, EEF1A2, AKAP1, PITPNB, CCNDBP1, CELF1, YWHAB, UQCRC2, NUBP1, ARMCX3, CCNH, TOP2A, ABR, EIF3M, ACAT2, RPS23, MICU1, CBL, DDX54, ARPC1B, LDHB, AHCYL1, PUM1, PREP, CASP7, EIF4G1, TACO1, RAPH1, RPL32, PXN, SYAP1, SH2D5, HSD17B10, ACADSB, RPLP0, S100A11, TKT, RPS17, PCK2, CENPH, ALDH6A1, FOXA2, KPNB1, STOML2, SMNDC1, PSME3, RRP8, SMARCC2, EXOSC7, PHETA2, HS1BP3, CEP97, ABRACL, AGPS, CLUH, MTCL1, IMPDH2, PDE12, TBC1D4, CCDC178, PGD, ARFRP1, ATP6V1B2, IGFBP4, CCDC9B, BOP1, RNF25, CAD, CBR1, FAM120A, TBC1D2, CAMK1D, NT5C2, COPS7A, MRPS6, HNRNPU, WDR1, SRPRB, CRTC2, TMPO, PSMC2, PAG1, C11orf68, TMCO6, PRKDC, GANAB, PURA, CWF19L1, LOC102724159, ANKRD50, FHL1, OAT, GNB2, ACLY, BSDC1, NAA15, PDLIM4, PAPSS1, TRMT1, PGK1, THOP1, LARS1, MAPK8, NDRG3, GNAI2, RRM1, GCDH, PGRMC2, USP7, PRKAB1, ORC5, SRP9, ARF4, UBXN4, PTBP3, H3C15, ACSL4, CAPN2, ARHGEF12, GAPVD1, CSRP2, UBASH3B, PBK, UTP18, RASAL2, ALDH18A1, SEC22A, EPHX4, CYC1, NR2C2, DUSP12, FXR2, UBTD1, ERI1, WDSUB1, SMARCAD1, CKAP4, DNAJA1, CPTP, MCTS1, TRAP1, TNPO1, SEC63, PRKAR2A, IDH1, PSMG2, AAK1, UBR1, ZNF112, DTYMK, CEP78, NUDT16L1, PSMA6, FMNL1, EIF3J, FLNA, PDCD2, GMPR2, DESI1, DLG5, OGDH, SART1, GRHPR, DNMBP, CDC23, GCLM, TUBA1C, DOCK4, DCPH1, RPS27A, PRKCA, ARMCX1, ZNF512, UBE2I, EIF6, EPS8L2, COPS5, MAT2A, BCL2L2, DIAPH1, RRM2, MAP2K3, RPL18, BCAR3, UBR7, CAMSAP1, SNRPE, ALDOA, CDC34, NUMB, TBCB, DNM1L, HDAC1, RTKN, CAPG, IFI16, FARSB, METAP1, SAP30, COPG1, HPRT1, PDP1, NUP54, MMS19, MCM5, HSPA8, RPL10A, LRRFIP1, GTF2I, DCXR, UBAP2, GLMN, DARS2, ARF6, ACSL5, ADK, ASPSCR1, XPO5, PEG10, GMDS, SPART, COPS2, SCP2, ATP10B, EML4, TSR2, ZNF428, ARF1, GFPT1, DGLUCY, PTBP1, STAMBPL1, GSTP1, PDIA3, DLGAP5, GSDMD, UBE2S, TSEN15, EIF4A2, RHOA, NONO, CCDC50, PAIP2, WDHD1, BCAS2, ILK, PRMT1, NOP58, NME3, NUMA1, ANAPC11, LDHA, SKP1, INTS13, GSTO1, ADI1, ARL4C, ADISSP, HUWE1, PPP4R2, NUP188, C2CD2L, AK2, DDX5, APIP, EDNRB, CPPED1, PRPSAP1, KLHDC3, GSDME, KPNA6, GLOD4, IGHMBP2, ARL1, SRPK1, ANKLE2, PRKCI, PNKD, HPS3, IARS1, LAMTOR4, NUP214, DDX41, MINDY3, GYG1, SLC7A6OS, MTHFD1L, DCTD, TSR1, OTUB1, STXBP2, PDLIM1, HADHB, FLNB, PPCDC, NCAPD2, EEF1B2, RPS8, PSMD9, ZNF180, XPO7, SCRN1, ZNRD2, STRIP1, SIRT5, VAT1, OXCT1, CDKN1A, CCT4, MRPL37, IPO7
